Paper: PMC9871434
Gene lists read by software from the paper's tables and supplementary files (Rummagene). Names were converted to human gene symbols, whatever the organism studied; row order is not kept.

Column: 10120_2022_1360_MOESM3_ESM.xlsx-GC-BoNE-Cluster_11_n_240
Caption: Supplementary Online Resource 3 Complete list of genes used in all gene signatures (GC-BoNE and signatures from other sources) file3 (XLSX 29 KB)
Genes (217): AARSD1, ABCA9, ABCC9, ACTC1, ADAM33, ADAMTS8, ADAMTSL3, ADCY5, ADGRB3, ADH5, AMPH, ANGPTL1, ANKS1B, ARL17A, ARL4D, ASB5, ATP1A2, ATXN3, BCL2L2, BHMT2, BMERB1, BMPER, BNC2, C1QTNF2, CACNA1C, CALD1, CALM1, CAMK2G, CAND2, CAP2, CARTPT, CASQ2, CBX7, CC2D2A, CCDC136, CCDC146, CCDC50, CCSER2, CD99L2, CDON, CHRNA3, CLDND1, CMA1, CNKSR2, CORO2B, CPEB1, CRTAP, DAAM1, DAAM2, DIP2C, DIXDC1, DMPK, DNAJB5, DNMT3A, DOCK3, DPP6, DPY19L2, DTX3, DUSP3, EHBP1L1, ELOVL4, EPHA7, FAM124A, FAM13B, FAT3, FAXDC2, FBXL22, FBXO32, FGF10, FILIP1, FRRS1L, FXYD1, FXYD6, FYCO1, GAP43, GFOD1, GNAO1, GPRASP1, GPRASP2, GRP, GSTM5, HCFC2, HOXA2, HOXA4, HOXA5, HSPB6, ICA1L, IGSF11, IL11RA, INMT, INPP5A, ITGB1BP2, ITIH5, ITPKB, JAKMIP2, KANK2, KCNA5, KCNB1, KCNH2, KIF1B, KLC1, KLF11, KLF8, KLHL41, KLHL42, KY, LDB3, LGI1, LNPEP, LPP, LRCH2, LRFN5, MAB21L2, MAP3K20, MEF2A, MGARP, MIB1, MORN5, MPPED2, MYL9, MYOT, NDE1, NEFL, NEFM, NKIRAS1, NLGN1, NOS1, NOVA1, NPAS3, NPR1, NPR2, NPTX1, NRXN1, NRXN2, NSG2, NTN1, PABPC4L, PARVA, PCDH10, PDE2A, PDE4DIP, PDE8B, PDLIM7, PDZRN4, PELO, PENK, PIP4P2, PJA2, PLCD4, PLIN4, PLP1, PMP2, POPDC2, PPP1R12A, PPP1R1A, PRDM2, PRELP, PRPH, PRRT1, PTBP2, PTCHD1, PYGM, QKI, RBM24, RGMA, RHOB, RILPL1, RSPO2, RYR2, RYR3, S100B, SCN2B, SELENOW, SEPTIN8, SGCA, SGCG, SHC4, SLC22A17, SLC5A7, SLIT3, SLITRK5, SMPX, SMYD1, SNAP91, SNX1, SORCS1, SOX10, SPEG, SV2C, SYNM, TACR2, TAFA4, TAGLN3, TEAD3, TENT5B, TMEFF2, TMEM130, TMEM245, TMEM35A, TMOD1, TMX4, TNS2, TNXB, TRPC4, TSHZ1, TTBK2, USP47, VCL, VIP, WDR17, WSCD2, XKR4, YPEL5, ZBTB4, ZNF280D, ZNF529, ZNF540

Column: 10120_2022_1360_MOESM3_ESM.xlsx-GC-BoNE-Cluster_2_n_507
Caption: Supplementary Online Resource 3 Complete list of genes used in all gene signatures (GC-BoNE and signatures from other sources) file3 (XLSX 29 KB)
Genes (492): ACAP2, ACAT2, ACLY, ACOT7, ACP1, ACTL6A, ADAM17, AGO2, AGPS, AHCY, AIFM2, AIMP2, AK2, ALYREF, AMMECR1, ANLN, ANP32E, AP1S1, ARFGEF2, ARHGAP11A, ARHGAP8, ARPC1B, ASF1B, ASPM, ATAD2, ATAD5, ATL3, ATP2A2, AUNIP, AURKA, AURKB, AVL9, BARD1, BBS1, BCL2L11, BCL2L12, BID, BIRC5, BLM, BMAL2, BOLA2, BOP1, BORA, BRCA1, BRCA2, BUB1, BUB1B, BUB3, BYSL, C1QBP, C5orf34, C8orf76, CACYBP, CAD, CBFB, CCDC138, CCDC34, CCNA2, CCNB1, CCNB2, CCNE1, CCNE2, CCNF, CDC20, CDC25A, CDC25C, CDC40, CDC45, CDC6, CDC7, CDCA2, CDCA3, CDCA5, CDCA8, CDKN3, CDT1, CENPA, CENPE, CENPF, CENPH, CENPI, CENPK, CENPL, CENPM, CENPN, CENPO, CENPU, CENPW, CEP43, CEP55, CEP76, CEP78, CHEK1, CHEK2, CIP2A, CKAP2, CKAP2L, CKAP5, CKLF, CKS1B, CKS2, CMSS1, COQ4, CSE1L, CSTF2, CTPS1, CXCL1, DARS2, DBF4, DCAF13, DCBLD1, DCLRE1B, DCTN5, DDI2, DDIAS, DDR1, DDX21, DDX39A, DENND1A, DENR, DEPDC1, DEPDC1B, DERL1, DESI1, DHFR, DKC1, DLAT, DLGAP5, DNA2, DNAJC10, DNAJC9, DNMT1, DNTTIP1, DONSON, DPY19L1, DSCC1, DSN1, DTL, DTYMK, DUS4L, DYNC2I2, E2F3, E2F7, EBP, ECE2, ECT2, EFCAB11, EFNA4, EIF6, EME1, ENO1, ERCC6L, ERO1A, ESPL1, EXO1, EXOSC3, EXOSC4, EZH2, FANCD2, FANCF, FANCG, FANCI, FARSA, FBXO11, FBXO22, FBXO5, FEN1, FIGNL1, FIRRM, FLAD1, FOXM1, GABPB2, GEN1, GET4, GGCT, GINS1, GINS2, GINS3, GINS4, GLA, GMFB, GMNN, GNL3, GOLT1B, GPSM2, GSK3B, GTPBP4, GTSE1, H2AX, HAUS2, HEATR1, HELLS, HJURP, HMGA1, HMGB3, HMMR, HSPA14, HSPD1, HSPE1, IDE, IL17RB, IQGAP3, IRAK1, JADE3, KIF11, KIF14, KIF15, KIF18A, KIF18B, KIF20A, KIF23, KIF2A, KIF2C, KIF4A, KIFC1, KLHL7, KNSTRN, KNTC1, KPNA1, KPNA2, KPNA4, LARP4, LMNB1, LMNB2, LRR1, LRRC8B, LSM4, LYAR, MAD2L1, MAGOHB, MARS2, MASTL, MCCC2, MCM10, MCM2, MCM3, MCM4, MCM5, MCM7, MCM8, MELK, MEST, METTL21A, MGME1, MIS18A, MKI67, MLLT10, MND1, MRGBP, MRPL12, MRPL13, MRPL19, MRPL42, MRPS12, MRPS17, MRPS30, MRRF, MSH2, MSI2, MTCH2, MTF2, MTFR2, MTHFD1L, MTHFD2, MYBL2, MYCBP, NAPG, NAT10, NCAPD2, NCAPG, NCAPG2, NCAPH, NCBP1, NCLN, NDC1, NDC80, NEIL3, NEK2, NELFCD, NEMP1, NFE2L3, NIP7, NLN, NME1, NOL9, NOLC1, NOP16, NOP56, NPM1, NRAS, NSD2, NUDT1, NUDT15, NUDT5, NUF2, NUFIP1, NUP155, NUP37, NUP50, NUP98, NUSAP1, OIP5, ORC1, ORC2, ORC6, OSGIN2, PACC1, PAFAH1B3, PAICS, PAK1, PAK2, PARPBP, PATL1, PAWR, PBK, PCNA, PDIA6, PDSS1, PHF19, PIGU, PIGW, PIMREG, PKM, PLK4, PLOD3, PMAIP1, PNO1, PNPT1, POC1A, POLD1, POLE2, POLQ, POLR1B, POLR1C, POLR2D, POP1, PPAT, PPFIA1, PPIL1, PRC1, PREP, PRIM1, PRIM2, PRKDC, PROSER1, PRPF4, PSMA7, PSMD3, PSRC1, PTBP1, PTBP3, PTTG1, PUS7, PVR, RAB22A, RAB3IP, RAB5IF, RACGAP1, RAD51, RAD51AP1, RAD54B, RAD54L, RAE1, RANBP1, RBL1, RBM28, RC3H1, RCC1, RCC2, RFC3, RFC4, RFC5, RFWD3, RLIG1, RMI2, RMND5A, RNASEH2A, RNGTT, RPA3, RPN2, RPP25, RPP40, RTKN, RUMY1, RUVBL1, SAC3D1, SACK1H, SAPCD2, SAR1A, SBNO1, SCLT1, SDE2, SEC61A1, SEH1L, SELENOI, SFMBT1, SFXN1, SGO2, SGPL1, SHCBP1, SHMT2, SKA2, SKA3, SLC19A1, SLC29A2, SLC30A1, SLC31A1, SLC35A2, SLC52A2, SLC5A6, SMC2, SMC4, SNRPB, SNRPD1, SNRPF, SNX5, SNX8, SPAG5, SPAST, SPC24, SPC25, SPDL1, SRPK1, SRXN1, SSR1, STIL, STIP1, STMN1, STX6, SUV39H2, TACC3, TAF1A, TAF5, TBC1D7, TBL1XR1, TCF19, TDP1, TEAD4, TFRC, TICRR, TIGAR, TIMELESS, TIMM17A, TIPIN, TK1, TMC6, TMED5, TMEM170A, TMEM177, TMEM33, TMEM41A, TMOD3, TNFRSF10A, TNFRSF10B, TNFRSF12A, TOP2A, TPX2, TRIM59, TRIP13, TRMT6, TROAP, TSR1, TTF2, TTK, TXN, TYMS, UBE2C, UBE2T, UBFD1, UBQLN1, UCHL5, UCK2, UHRF1, UPP1, UTP15, VANGL1, VARS1, VAV2, WDHD1, WDR12, WDR4, WDR5, WDR77, XPO4, XPO5, YDJC, YKT6, YRDC, ZBED4, ZDHHC20, ZNF367, ZWILCH

Column: 10120_2022_1360_MOESM3_ESM.xlsx-GC-BoNE-Cluster_4_n_134
Caption: Supplementary Online Resource 3 Complete list of genes used in all gene signatures (GC-BoNE and signatures from other sources) file3 (XLSX 29 KB)
Genes (130): ACP5, ADAP2, ADGRE2, AIF1, ALOX5AP, AOAH, AQP9, ARHGAP30, ARHGDIB, ASAH1, BCL2A1, BIN2, C1QB, C1QC, C1orf162, C3AR1, C5AR1, CALHM6, CCL3, CCL4, CCR1, CCR5, CD14, CD300A, CD300LF, CD53, CD69, CD80, CD86, CLEC4A, CLEC4E, CLEC7A, CORO1A, CSF2RB, CST7, CTLA4, CTSC, CXCR2, CYBB, DOK3, ETS1, EVI2A, FCER1G, FCGR1A, FCGR2A, FCGR2C, FCGR3A, FCGR3B, FGR, FPR1, FPR3, GBP1, GBP5, GLIPR1, GPR65, GZMB, HAVCR2, HCK, HCLS1, HCST, HSPA6, ICOS, IFIT2, IGSF6, IL10RA, IL12RB1, IL2RA, IL2RB, IL4I1, ITGAX, ITGB2, KLRD1, LAIR1, LAPTM5, LAT2, LCP1, LCP2, LILRB1, LILRB2, LILRB4, LIPA, LPXN, LRRC8C, LST1, LY86, LY96, MNDA, MPEG1, MSR1, MYO1F, NCF2, NLRC5, NPL, PDE4B, PIK3CD, PIK3R5, PILRA, PLAUR, PLEK, PLXNC1, PTAFR, PTPRC, RHOH, RNASE6, RNF19B, SAMSN1, SELL, SERPINB9, SFMBT2, SIGLEC10, SIGLEC7, SLA, SLAMF8, SLC2A3, ST8SIA4, STX11, TFEC, THEMIS2, TLR2, TLR4, TM6SF1, TNFAIP3, TNFAIP6, TNFRSF1B, TNFSF13B, TREM1, TRPV2, TYMP, TYROBP, VAV1

Column: 10120_2022_1360_MOESM3_ESM.xlsx-GC-BoNE-Cluster_7_n_28
Caption: Supplementary Online Resource 3 Complete list of genes used in all gene signatures (GC-BoNE and signatures from other sources) file3 (XLSX 29 KB)
Genes (24): ACP4, APLP1, ATP4A, ATP4B, B3GAT1, CCKAR, CCKBR, CKM, CLCNKB, CPA2, CYB5R1, DRD5, ETNPPL, FBXL13, PDILT, PLIN5, SH3GL2, SIGLEC11, SIK2, SLC26A7, TPCN2, TRIM50, TRIM73, XYLT2

Column: 10120_2022_1360_MOESM3_ESM.xlsx-GC-BoNE-Cluster_13_n_14
Caption: Supplementary Online Resource 3 Complete list of genes used in all gene signatures (GC-BoNE and signatures from other sources) file3 (XLSX 29 KB)
Genes (14): APLP1, AQP4, ATP4A, ATP4B, CCKBR, CPA2, CYB5R1, DUSP19, FBXL13, GPER1, PLIN5, SIK2, TPCN2, ZNF385B

Column: 10120_2022_1360_MOESM3_ESM.xlsx-GC-BoNE-Cluster_14_n_23
Caption: Supplementary Online Resource 3 Complete list of genes used in all gene signatures (GC-BoNE and signatures from other sources) file3 (XLSX 29 KB)
Genes (23): ADAMTS12, BGN, CCN4, CHSY3, COL10A1, COL5A1, COL5A2, CSGALNACT2, CTHRC1, FAP, FNDC1, MMP14, NID2, NOX4, OLFML2B, PDPN, PRRX1, SPARC, SRPX2, SULF1, THY1, TNFSF4, VCAN

Column: 10120_2022_1360_MOESM3_ESM.xlsx-DEA_Li_2015_PMID_25928635-UP_in_GC_n_20
Caption: Supplementary Online Resource 3 Complete list of genes used in all gene signatures (GC-BoNE and signatures from other sources) file3 (XLSX 29 KB)
Genes (18): ATP4A, ATP4B, CCKBR, CHGA, CHIA, CXCL17, FBP2, GKN2, KCNE2, KCNJ16, LIPF, MUC6, PGA3, PGC, PSAPL1, PSCA, SST, TMEM184A

Column: 10120_2022_1360_MOESM3_ESM.xlsx-DEA_Li_2015_PMID_25928635-DOWN_in_GC_n_20
Caption: Supplementary Online Resource 3 Complete list of genes used in all gene signatures (GC-BoNE and signatures from other sources) file3 (XLSX 29 KB)
Genes (19): CEMIP, CLDN1, CLDN3, CST1, FAP, FNDC1, HOXB9, HOXC9, INHBA, KLK6, KLK8, KRT17, MUC17, OLFM4, SFRP4, SPP1, STRA6, THBS2, THBS4

Column: 10120_2022_1360_MOESM3_ESM.xlsx-DEA_PPIN_PMID_31127138-DOWN_in_GC_n_8
Caption: Supplementary Online Resource 3 Complete list of genes used in all gene signatures (GC-BoNE and signatures from other sources) file3 (XLSX 29 KB)
Genes (8): COL1A1, COL1A2, CXCL8, FN1, MMP9, SERPINE1, SPARC, TIMP1

Column: 10120_2022_1360_MOESM3_ESM.xlsx-DEA_Junnila_2010_PMID_19780053-UP_in_GC_n_77
Caption: Supplementary Online Resource 3 Complete list of genes used in all gene signatures (GC-BoNE and signatures from other sources) file3 (XLSX 29 KB)
Genes (77): ABCA1, ADGRF5, ALDH1A3, BGN, CCN1, CD93, CDH11, CDH5, CHN1, COL15A1, COL16A1, COL1A1, COL1A2, COL3A1, COL4A1, COL4A2, COL5A1, COL5A2, COL6A3, CTHRC1, CTSK, CTSL, CXCL1, CXCL9, DOCK4, FNDC1, FRZB, FSTL1, GEM, GREM1, GUCY1A1, HEG1, HOXC6, HSD11B1, HTRA1, IDO1, IFITM1, IGFBP7, ITGBL1, KDM2B, KLHL29, LAMP3, LTBP2, MMD, MXRA5, NID2, NNMT, OLFML2B, P3H1, PCDH17, PDGFRB, PLAU, PLSCR4, PLXDC1, PMEPA1, PODXL, POGLUT2, PPP1R18, RAB31, RAI14, RARRES1, ROBO1, SFRP2, SFRP4, SH2B3, SLAMF8, SNX10, SPARC, SPP1, SULF1, TDO2, THBS1, THBS2, THBS4, THY1, TWIST1, WNT5A

Column: 10120_2022_1360_MOESM3_ESM.xlsx-DEA_Junnila_2010_PMID_19780053-DOWN_in_GC_n_72
Caption: Supplementary Online Resource 3 Complete list of genes used in all gene signatures (GC-BoNE and signatures from other sources) file3 (XLSX 29 KB)
Genes (67): ABCC5, ABHD2, ADTRP, AKR1C2, ALDH3A1, ANG, APOBEC1, ATP4A, C11orf52, C1orf116, CAPN13, CAPN9, CDS1, CLDN23, CMTM4, CYP2C18, DHCR24, DISP1, EEIG1, ELOVL6, ENTPD5, EPN3, FA2H, FBP1, FMO5, GPAT3, GSTA1, IGSF9, IL1R2, LIPH, MACIR, MAL, MICALL1, MRAP2, MUC5AC, MUCL3, MYOC, NEDD4L, NOSTRIN, OASL, ODAM, PDIA2, PKIB, PLCE1, PLEKHJ1, RASEF, RASSF6, SCIN, SERINC2, SLC44A2, SLC7A8, SLC9A1, SOSTDC1, SPTSSB, SST, SULT1C2, SYTL2, SYTL4, TMC4, TMEM125, TMEM171, TMPRSS2, VILL, VSIG1, VSIG2, XK, ZNF57

Column: 10120_2022_1360_MOESM3_ESM.xlsx-DEA_Zang_2014_PMID_25500430-UP_in_GC_n_11
Caption: Supplementary Online Resource 3 Complete list of genes used in all gene signatures (GC-BoNE and signatures from other sources) file3 (XLSX 29 KB)
Genes (11): CCN1, COL1A2, COL8A1, CTHRC1, ITGBL1, KRT17, MGP, RGS1, SERPINE1, THBS2, THBS4

Column: 10120_2022_1360_MOESM3_ESM.xlsx-DEA_Zang_2014_PMID_25500430-DOWN_in_GC_n_29
Caption: Supplementary Online Resource 3 Complete list of genes used in all gene signatures (GC-BoNE and signatures from other sources) file3 (XLSX 29 KB)
Genes (27): AKR1B10, ANXA10, ATP4A, ATP4B, CA2, CCR3, COL4A6, DAZ1, DAZL, GKN1, IL1R2, LTF, LYZ, MAL, MTMR1, PSCA, RBSN, REG1A, SCGB2A1, SCGN, SLC38A6, SOSTDC1, SST, SULT1C2, TM4SF4, TM4SF5, VSIG2

Column: 10120_2022_1360_MOESM3_ESM.xlsx-INGP_PMID_18827816-UP_in_GC_n_7
Caption: Supplementary Online Resource 3 Complete list of genes used in all gene signatures (GC-BoNE and signatures from other sources) file3 (XLSX 29 KB)
Genes (7): IGFBP7, INHBA, LUM, MMP7, NEK6, SOD2, SPARC

Column: 10120_2022_1360_MOESM3_ESM.xlsx-ISS-20_PMID_33311518-UP_in_GC_n_20
Caption: Supplementary Online Resource 3 Complete list of genes used in all gene signatures (GC-BoNE and signatures from other sources) file3 (XLSX 29 KB)
Genes (15): CD274, CD44, CD55, CEACAM1, CLEC4G, HMGB1, IDO1, NECTIN2, NT5E, PDCD1LG2, SIGLEC15, SIGLEC6, TLR4, TNFRSF14, VSIR

Column: 10120_2022_1360_MOESM3_ESM.xlsx-ISS-6_PMID_33311518-UP_in_GC_n_6
Caption: Supplementary Online Resource 3 Complete list of genes used in all gene signatures (GC-BoNE and signatures from other sources) file3 (XLSX 29 KB)
Genes (6): CD44, CEACAM1, HMGB1, NECTIN2, PVR, SIGLEC6
